Paper: PMC4429609
Source: Rummagene, which extracts columns of genes from supplementary tables. Genes are given as human symbols even where the study used another organism, and not in the table's order.

Column: v1.xml-Table_4-Unnamed_0
Genes (13): NEK6 RET FLT3 JAK2 PLK1 NEK2 ROCK1 CHEK2 CHEK1 WEE1 NEK11 AKT1 NTRK1
